Paper: PMC11096846
Source: Rummagene, which extracts columns of genes from supplementary tables. Genes are given as human symbols even where the study used another organism, and not in the table's order.

Column: main.nxml-Table_2-Gene
Genes (10): CYP2E1 F2 GNAS GNB1 HDAC1 MAPK3 PLG SFTPC SRC STAT3
